Paper: PMC10172170
Source: Rummagene, which extracts columns of genes from supplementary tables. Genes are given as human symbols even where the study used another organism, and not in the table's order.

Column: CNR2-6-e1808-s001.docx-0-Up-regulated_genes_in_HNSC_Top10; CNR2-6-e1808-s001.docx-0-Up-regulated_genes_in_HNSC_Top10_1
Caption: and 1578 genes were significantly upregulated and downregulated in HNSCC, respectively (Figure 2A, Table **S1**)  Table S1. The top 10 UP‐regulated and Down‐regulated differentially expressed genes in Head and neck cancer (selected according to the ascending order of P value) Table S2. GO and immune characteristic function enrichment analysis information based on differentially expressed genes. Table S3. GSEA analysis in HNSCC. Table S3. List of immune‐related DEGs in Brown module  Click here for additional data file
Genes (15): AGFG2, CA9, CAB39L, CCL28, COL10A1, CST4, EMP1, GPD1L, GPRIN1, HOXC6, IL11, MMP11, NOSTRIN, NUCB2, PRH1

Column: CNR2-6-e1808-s001.docx-3-Gene_symbol
Genes (7): A2ML1, CEACAM1, CXCR2, FCER1A, FUT3, IL1RN, IL36A
